Paper: PMC6367337
Gene lists read by software from the paper's tables and supplementary files (Rummagene). Names were converted to human gene symbols, whatever the organism studied; row order is not kept.

Column: 41598_2018_38209_MOESM1_ESM.xlsx-List_of_DE_Genes_545-Ensemble_ID
Caption: 1. A complete list of differentially expressed genes can be found in Supplementary Table **S2**  Supplementary Table S2
Genes (486): A2M, ACSL5, ADAMTS1, ADAMTS9, ADAMTSL4, ADGRE1, ADGRE2, ADGRG1, ADGRG3, ADM, ADORA2B, AHDC1, AKAP8L, ANGPTL4, ANKRD33B, ANKRD34C, ANKRD37, APOL1, APOL4, APOL6, APOLD1, ARC, ARF6, ARID5A, ATF3, ATOH8, ATRN, BAG3, BATF2, BATF3, BAZ1A, BBS4, BCL2A1, BCL3, BCL6, BCR, BHLHE40, BOC, BTG1, BTG2, BTRC, C10orf105, C11orf96, C1R, C1RL, C1orf74, CADPS, CARD19, CASP4, CASZ1, CCDC6, CCL19, CCL2, CCN3, CD93, CDC42EP4, CDK2, CDKN1A, CEBPB, CEBPD, CEP250, CHD2, CHI3L1, CHST3, CHSY1, CIMAP1B, CISH, CLCN5, CLEC1A, CLEC2B, CLIC1, CNOT12, CNTNAP2, COL4A1, COL4A2, CP, CPNE4, CRIM1, CRISPLD1, CRISPLD2, CSF3, CSPG4, CSRNP1, CTXN3, CUX1, CXCL1, CXCL10, CXCL11, CXCL2, CXCR1, CYP1B1, DACT1, DCHS1, DDAH2, DDIT4, DENND2B, DEPP1, DHRS3, DNAJB5, DNAJC6, DNER, DOC2B, DUSP5, DUSP6, DUSP9, ECHDC3, EDN1, EFNA1, EGR1, EHBP1L1, EHD2, EIF4EBP1, EMP1, ENTPD4, ENTREP1, EPHA2, ERF, ERG, ETNK2, ETS1, ETV6, ETV7, EVA1B, F11R, F3, FAM107A, FAM89A, FBLIM1, FBXO9, FCN1, FES, FGF11, FGF2, FGR, FHL2, FICD, FKBP5, FLNA, FNDC3B, FOSB, FOSL1, FOSL2, FOXB1, FOXO4, FPR1, FSTL1, FSTL3, FURIN, FXYD1, FXYD3, GAB2, GADD45A, GADD45B, GALNT18, GASK1A, GBP1, GBP2, GEM, GLI2, GLIS2, GPC5, GPR146, GPR183, GPR35, GPR4, GPRC5C, GRHL3, GRIN2C, GTF2I, HAMP, HAP1, HAPLN3, HCRTR2, HELZ2, HIC1, HILPDA, HIVEP2, HIVEP3, HK2, ICAM1, IER3, IER5L, IFFO2, IFITM1, IFITM2, IFITM3, IGFBP5, IGFBP7, IGFLR1, IL15RA, IL18R1, IL1B, IL1R1, IL32, IL33R, IL4R, IL6, INAFM2, INPPL1, IRF1, IRF2BP2, IRF4, IRF7, ISG20, ISM1, ITGA5, ITK, ITPKC, ITPRIP, JAK3, JAML, JMJD6, JPH2, JUNB, KCNE4, KDM6B, KIAA0040, KIF18B, KIF19, KIF1C, KLF10, KLF15, KLF9, KLHL1, KLHL13, LCN12, LGI4, LILRA4, LILRB3, LIMK2, LMNB1, LMOD1, LOX, LOXL2, LOXL4, LPGAT1, LRG1, LRRC32, LTBP3, LZTS1, MAFF, MAP2K3, MAP3K6, MAPK4, MAPK7, MAPKAPK2, MARCHF3, MARF1, MATN3, MCL1, MEDAG, MEFV, MFSD1, MGP, MIDEAS, MIDN, MKNK2, MLLT6, MMP9, MNS1, MPEG1, MPRIP, MPZL2, MT1A, MT1E, MT1M, MT1X, MT2A, MTSS2, MUC1, MXRA8, MYC, MYD88, MYH11, MYO1G, NAB2, NAMPT, NAV2, NEDD9, NEK2, NFATC4, NFIC, NFIL3, NFKB2, NFKBIA, NIBAN2, NID1, NNMT, NOD1, NOS3, NPAS2, NPAS4, NPNT, NPTN, NPTX2, NPY2R, NR4A3, NUDT16, NUPR1, OASL, OLR1, OPN3, OR7A5, OSMR, OXTR, PCDH8, PDLIM1, PDLIM4, PER1, PER2, PFKFB3, PGF, PGM5, PGPEP1, PHC2, PHF21B, PIM1, PKIG, PLA1A, PLAUR, PLD2, PLD4, PLEC, PLEKHA4, PLEKHG2, PLIN2, PLK3, PLSCR1, PML, PNP, PPP1R18, PPP1R3B, PRICKLE1, PRMT2IP, PSD3, PSMD5, PTPN7, PXDC1, PXN, RAB13, RAB20, RAB27A, RALGDS, RAMP3, RARA, RASD1, RASL10A, RASL12, RASSF4, RBM38, RBMS2, RBPMS, RBPMS2, RCAN2, REPS2, RGL3, RHBDF1, RHBDL3, RHOB, RHOBTB2, RILPL2, RIN3, RNASEL, RND1, RNF122, ROR2, RPP38, RPS15A, RRAD, RTL4, RXRA, S100A12, S100A8, S100A9, SAMD4A, SAMD4B, SAT1, SBNO2, SCARA3, SDS, SEC14L1, SECTM1, SELE, SELPLG, SEMA4B, SEPTIN9, SERPINA3, SERPING1, SERPINH1, SERTAD1, SFN, SFRP5, SH3BP2, SH3PXD2A, SHC1, SIAE, SIGLEC9, SLAMF8, SLC10A4, SLC11A1, SLC16A3, SLC1A5, SLC25A13, SLC35B4, SLC39A14, SLC41A1, SLC52A3, SLC9A6, SLCO4A1, SMAD3, SNX33, SOCS3, SOCS7, SORL1, SPEG, SPSB1, SRF, SRGN, SSTR1, STC2, STEAP4, STX11, SV2C, TAGLN, TAGLN2, TAP1, TBC1D2B, TBX15, TCAF2, TCIM, TEAD3, TEAD4, TFPI2, TGFB3, TGIF1, TGM2, THBD, THBS1, TIMP1, TIPARP, TLE3, TLR2, TM4SF1, TM9SF2, TMEM169, TMEM238L, TMX4, TNFAIP3, TNFRSF10B, TNFRSF10C, TNFRSF10D, TNFRSF1A, TNIP2, TP53INP2, TPM2, TPM4, TRIP10, TSKU, TUBA1C, TUBB6, TYMP, UBALD2, UBE4A, UPP1, UXS1, VASN, VEGFA, VGLL4, VKORC1L1, WDR7, WWTR1, YBX3, ZBP1, ZBTB16, ZBTB21, ZBTB7C, ZC3H12A, ZDHHC23, ZFP36, ZFP36L2, ZFTA, ZMIZ1, ZNF395, ZNF436, ZNF442, ZNF516

Column: 41598_2018_38209_MOESM1_ESM.xlsx-List_of_DE_Genes_545-Gene_Name
Caption: 1. A complete list of differentially expressed genes can be found in Supplementary Table **S2**  Supplementary Table S2
Genes (487): A2M, ACSL5, ADAMTS1, ADAMTS9, ADAMTSL4, ADGRE1, ADGRE2, ADGRG1, ADGRG3, ADM, ADORA2B, AHDC1, AKAP8L, ANGPTL4, ANKRD33B, ANKRD34C, ANKRD37, APOL1, APOL4, APOL6, APOLD1, ARC, ARF6, ARHGAP11B, ARID5A, ATF3, ATOH8, ATRN, BAG3, BATF2, BATF3, BAZ1A, BBS4, BCL2A1, BCL3, BCL6, BCR, BHLHE40, BOC, BTG1, BTG2, BTRC, C10orf105, C11orf96, C1R, C1RL, C1orf74, CADPS, CARD19, CASP4, CASZ1, CCDC6, CCL19, CCL2, CD93, CDC42EP4, CDK2, CDKN1A, CEBPB, CEBPD, CEP250, CHD2, CHI3L1, CHST3, CHSY1, CIMAP1B, CISH, CLCN5, CLEC1A, CLEC2B, CLIC1, CNOT12, CNTNAP2, COL4A1, COL4A2, CP, CPNE4, CRIM1, CRISPLD1, CRISPLD2, CSF3, CSPG4, CSRNP1, CTXN3, CUX1, CXCL1, CXCL10, CXCL11, CXCL2, CXCR1, CYP1B1, DACT1, DCHS1, DDAH2, DDIT4, DENND2B, DEPP1, DHRS3, DNAJB5, DNAJC6, DNER, DOC2B, DUSP5, DUSP6, DUSP9, ECHDC3, EDN1, EFNA1, EGR1, EHBP1L1, EHD2, EIF4EBP1, EMP1, ENTPD4, ENTREP1, EPHA2, ERF, ERG, ETNK2, ETS1, ETV6, ETV7, EVA1B, F11R, F3, FAM107A, FAM89A, FBLIM1, FBXO9, FCN1, FES, FGF11, FGF2, FGR, FHL2, FICD, FKBP5, FLNA, FNDC3B, FOSB, FOSL1, FOSL2, FOXB1, FOXO4, FPR1, FSTL1, FSTL3, FURIN, FXYD1, FXYD3, GAB2, GADD45A, GADD45B, GALNT18, GASK1A, GBP1, GBP2, GEM, GLI2, GLIS2, GPC5, GPR146, GPR183, GPR35, GPR4, GPRC5C, GRHL3, GRIN2C, GTF2I, HAMP, HAP1, HAPLN3, HCRTR2, HELZ2, HIC1, HILPDA, HIVEP2, HIVEP3, HK2, ICAM1, IER3, IER5L, IFFO2, IFITM1, IFITM2, IFITM3, IGFBP5, IGFBP7, IGFLR1, IL15RA, IL18R1, IL1B, IL1R1, IL32, IL33R, IL4R, IL6, INAFM2, INPPL1, IRF1, IRF2BP2, IRF4, IRF7, ISG20, ISM1, ITGA5, ITK, ITPKC, ITPRIP, JAK3, JAML, JMJD6, JPH2, JUNB, KCNE4, KDM6B, KIAA0040, KIF18B, KIF19, KIF1C, KLF10, KLF15, KLF9, KLHL1, KLHL13, LCN12, LGI4, LILRA4, LILRB3, LIMK2, LMNB1, LMOD1, LOX, LOXL2, LOXL4, LPGAT1, LRG1, LRRC32, LTBP3, LZTS1, MAFF, MAP2K3, MAP3K6, MAPK4, MAPK7, MAPKAPK2, MARCHF3, MARF1, MATN3, MCL1, MEDAG, MEFV, MFSD1, MGP, MIDEAS, MIDN, MKNK2, MLLT6, MMP9, MNS1, MPEG1, MPRIP, MPZL2, MT-ND5, MT1A, MT1E, MT1M, MT1X, MT2A, MTSS2, MUC1, MXRA8, MYC, MYD88, MYH11, MYO1G, NAB2, NAMPT, NAV2, NEDD9, NEK2, NFATC4, NFIC, NFIL3, NFKB2, NFKBIA, NIBAN2, NID1, NNMT, NOD1, NOS3, NPAS2, NPAS4, NPNT, NPTN, NPTX2, NPY2R, NR4A3, NUDT16, NUPR1, OASL, OLR1, OPN3, OR7A5, OSMR, OXTR, PCDH8, PDLIM1, PDLIM4, PER1, PER2, PFKFB3, PGF, PGM5, PGPEP1, PHC2, PHF21B, PIM1, PKIG, PLA1A, PLAUR, PLD2, PLD4, PLEC, PLEKHA4, PLEKHG2, PLIN2, PLK3, PLSCR1, PML, PNP, PPP1R18, PPP1R3B, PRICKLE1, PRMT2IP, PSD3, PSMD5, PTPN7, PXDC1, PXN, RAB13, RAB20, RAB27A, RALGDS, RAMP3, RARA, RASD1, RASL10A, RASL12, RASSF4, RBM38, RBMS2, RBPMS, RBPMS2, RCAN2, REPS2, RGL3, RHBDF1, RHBDL3, RHOB, RHOBTB2, RILPL2, RIN3, RNASEL, RND1, RNF122, ROR2, RPP38, RPS15A, RRAD, RTL4, RXRA, S100A12, S100A8, S100A9, SAMD4A, SAMD4B, SAT1, SBNO2, SCARA3, SDS, SEC14L1, SECTM1, SELE, SELPLG, SEMA4B, SEPTIN9, SERPINA3, SERPING1, SERPINH1, SERTAD1, SFN, SFRP5, SH3BP2, SH3PXD2A, SHC1, SIAE, SIGLEC9, SLAMF8, SLC10A4, SLC11A1, SLC16A3, SLC1A5, SLC25A13, SLC35B4, SLC39A14, SLC41A1, SLC52A3, SLC9A6, SLCO4A1, SMAD3, SNX33, SOCS3, SOCS7, SORL1, SPEG, SPSB1, SRF, SRGN, SSTR1, STC2, STEAP4, STX11, SV2C, TAGLN, TAGLN2, TAP1, TBC1D2B, TBX15, TCAF2, TCIM, TEAD3, TEAD4, TFPI2, TGFB3, TGIF1, TGM2, THBD, THBS1, TIMP1, TIPARP, TLE3, TLR2, TM4SF1, TM9SF2, TMEM169, TMEM238L, TMX4, TNFAIP3, TNFRSF10B, TNFRSF10C, TNFRSF10D, TNFRSF1A, TNIP2, TP53INP2, TPM2, TPM4, TRIP10, TSKU, TUBA1C, TUBB6, TYMP, UBALD2, UBE4A, UPP1, UXS1, VASN, VEGFA, VGLL4, VKORC1L1, WDR7, WWTR1, YBX3, ZBP1, ZBTB16, ZBTB21, ZBTB7C, ZC3H12A, ZDHHC23, ZFP36, ZFP36L2, ZFTA, ZMIZ1, ZNF395, ZNF436, ZNF442, ZNF516
